Paper: PMC11082347
Gene lists read by software from the paper's tables and supplementary files (Rummagene). Names were converted to human gene symbols, whatever the organism studied; row order is not kept.

Column: fcimb-14-1346087.nxml-Table_2-PRRs
Genes (8): TLR9, TLR2, TLR5, NOD2, IFIH1, NOD1, TLR3, TLR4
